Gene lists read by software from the paper's tables and supplementary files (Rummagene). Names were converted to human gene symbols, whatever the organism studied; row order is not kept.

Genes (140): ABCC12 ACADM ACOT8 ACTL7B ARHGEF39 ARHGEF9 ASAH1 ASB14 ATP8B3 BARX1 C10orf105 C9orf153 C9orf57 CAPN11 CDC34 CDK4 CDK5R1 CDKL2 CELF2 CHPF2 CHRNA1 CNGA3 COX18 CTNNA1 CXorf49 DBF4B DHRS7 DIO3 DNAH3 DSCAM EFHC1 EPS8L1 EXTL3 FAT4 FDPS FIGNL1 FOXR2 FRG2 FSIP1 GAREM1 GNPDA1 GPC4 GPR119 H4C1 HID1 HINFP HIVEP2 HRG HSPA13 IBSP IDH2 IFNE IFNGR2 INPP5K INTU IQCJ ITGB6 JAM2 KCNC3 KLHL32 LGALS8 LIG3 LRFN3 MAP3K6 MAPK6 MKNK2 MMAA MPZL2 MT1H MTCL1 NANOS3 NCOA7 NDUFC2 NIF3L1 NOG NOTCH2 NPVF NRTN NTRK1 OR1C1 OR4K2 PAMR1 PCSK6 PDLIM2 PGP PHACTR1 PHF20L1 PHTF2 PLEKHA7 POLA1 POU1F1 PRG2 PROCA1 RAP2B REP15 RGN RHBDF2 RIMOC1 RUMY4 RUNX1 SCARB1 SERINC2 SLC22A8 SLC25A22 SLC30A1 SLC36A3 SLC38A2 SLFN14 SLIRP SMARCA1 SMIM9 SPEF2 SPEM1 SPMAP2L SUPT6H SYN3 TAS2R31 TBC1D8 TCEAL5 TEX14 TEX29 TLX1 TMEM223 TOMM7 TSPAN14 TXNL4B UBE2M UQCRH VSTM2L WFDC10A WNK1 YBEY YPEL2 ZACN ZBTB37 ZBTB42 ZHX3 ZNF345 ZNF559-ZNF177 ZNF675
Column: 41389_2023_497_MOESM3_ESM.csv--Gene
Caption: sgRNA candidates included (1) FDR <0.05; (2) control average read counts above 10 and (**3**)  Suppl. file 3

Paper: PMC10628277
